Source: Rummagene, which extracts columns of genes from supplementary tables. Genes are given as human symbols even where the study used another organism, and not in the table's order.

Genes (10): AHR BLK CALCA CARTPT CRH NKX3-1 PCDHB15 SND1 SP4 TINAGL1
Column: EMS117977-supplement-Supplementary_Data2.xlsx-6235_preselected_GeneSets-Unnamed_1291
Caption: run the final BubbleMap analysis, we used a total of 24 selected gene sets (**Supplementary Data 2**)

Genes (9): KAT6A PEMT PHAX PSMA5 RTRAF SLC6A7 SP6 TMEM151A VAMP7
Column: EMS117977-supplement-Supplementary_Data2.xlsx-6235_preselected_GeneSets-Unnamed_1292
Caption: run the final BubbleMap analysis, we used a total of 24 selected gene sets (**Supplementary Data 2**)

Genes (9): C1QTNF1 GPAT2 MYOZ3 NLRP3 SP7 SP8 TIMP4 TNC ZNF709
Column: EMS117977-supplement-Supplementary_Data2.xlsx-6235_preselected_GeneSets-Unnamed_1293
Caption: run the final BubbleMap analysis, we used a total of 24 selected gene sets (**Supplementary Data 2**)

Genes (10): BLID CALM1 CASKIN2 CRK CYP2B6 GRIA1 IDO1 TADA2B THAP3 WDR83OS
Column: EMS117977-supplement-Supplementary_Data2.xlsx-6235_preselected_GeneSets-Unnamed_1294
Caption: run the final BubbleMap analysis, we used a total of 24 selected gene sets (**Supplementary Data 2**)

Genes (10): ADRA1B ALDH6A1 CCDC177 ERICH5 HEMK1 MAPK10 MYO18A RPL21 SFRP2 SPTAN1
Column: EMS117977-supplement-Supplementary_Data2.xlsx-6235_preselected_GeneSets-Unnamed_1295
Caption: run the final BubbleMap analysis, we used a total of 24 selected gene sets (**Supplementary Data 2**)

Genes (9): ASS1 CRCT1 GABRA1 GDE1 GRIN3B HNRNPUL1 IL33R SLC37A4 SPTAN1
Column: EMS117977-supplement-Supplementary_Data2.xlsx-6235_preselected_GeneSets-Unnamed_1296
Caption: run the final BubbleMap analysis, we used a total of 24 selected gene sets (**Supplementary Data 2**)

Genes (9): CD276 CXorf58 GIP NFIB PRKAB2 PSMD11 TENM2 TJP3 YWHAE
Column: EMS117977-supplement-Supplementary_Data2.xlsx-6235_preselected_GeneSets-Unnamed_1297
Caption: run the final BubbleMap analysis, we used a total of 24 selected gene sets (**Supplementary Data 2**)

Genes (6): CMPK2 HRK ODF1 SERPINC1 TYRO3 USO1
Column: EMS117977-supplement-Supplementary_Data2.xlsx-6235_preselected_GeneSets-Unnamed_1298
Caption: run the final BubbleMap analysis, we used a total of 24 selected gene sets (**Supplementary Data 2**)

Genes (8): BTNL3 DELE1 GRPR MRGPRF MYT1L PSMC1 SMIM14 STAT1
Column: EMS117977-supplement-Supplementary_Data2.xlsx-6235_preselected_GeneSets-Unnamed_1299
Caption: run the final BubbleMap analysis, we used a total of 24 selected gene sets (**Supplementary Data 2**)

Genes (7): ABI2 BTNL9 CUL1 LIPT2 NADK2 ST6GALNAC3 TSPAN6
Column: EMS117977-supplement-Supplementary_Data2.xlsx-6235_preselected_GeneSets-Unnamed_1300
Caption: run the final BubbleMap analysis, we used a total of 24 selected gene sets (**Supplementary Data 2**)

Genes (6): GDF10 MECR PCYT1B RAB7A SIGLEC9 ST6GALNAC5
Column: EMS117977-supplement-Supplementary_Data2.xlsx-6235_preselected_GeneSets-Unnamed_1301
Caption: run the final BubbleMap analysis, we used a total of 24 selected gene sets (**Supplementary Data 2**)

Genes (8): ABHD12B ADORA2B ASB9 CA5B IMMP1L PYGL TRPV4 UGT3A2
Column: EMS117977-supplement-Supplementary_Data2.xlsx-6235_preselected_GeneSets-Unnamed_1302
Caption: run the final BubbleMap analysis, we used a total of 24 selected gene sets (**Supplementary Data 2**)

Genes (8): C9 DERL2 GPR183 HAX1 MKX NUDT18 TMTC2 TNFRSF4
Column: EMS117977-supplement-Supplementary_Data2.xlsx-6235_preselected_GeneSets-Unnamed_1303
Caption: run the final BubbleMap analysis, we used a total of 24 selected gene sets (**Supplementary Data 2**)

Genes (8): C3 CPA6 DAB2 DHX58 DIABLO EFCAB12 LIN7B RSPRY1
Column: EMS117977-supplement-Supplementary_Data2.xlsx-6235_preselected_GeneSets-Unnamed_1304
Caption: run the final BubbleMap analysis, we used a total of 24 selected gene sets (**Supplementary Data 2**)

Genes (7): ASB5 BPNT1 MAP3K7 MROH2B MTRES1 PSMB2 TRIP4
Column: EMS117977-supplement-Supplementary_Data2.xlsx-6235_preselected_GeneSets-Unnamed_1305
Caption: run the final BubbleMap analysis, we used a total of 24 selected gene sets (**Supplementary Data 2**)

Genes (8): ANXA2R HERC2 IL36R ITGA2 MIEF1 NUDT14 SLC6A14 SLIT2
Column: EMS117977-supplement-Supplementary_Data2.xlsx-6235_preselected_GeneSets-Unnamed_1306
Caption: run the final BubbleMap analysis, we used a total of 24 selected gene sets (**Supplementary Data 2**)

Genes (6): BCR CACNA2D3 KRT23 PALM2AKAP2 SLC25A42 TREM1
Column: EMS117977-supplement-Supplementary_Data2.xlsx-6235_preselected_GeneSets-Unnamed_1307
Caption: run the final BubbleMap analysis, we used a total of 24 selected gene sets (**Supplementary Data 2**)

Genes (7): ACSS1 ASB4 CACNA1S CFAP410 PGLYRP4 POU5F2 PRELID1
Column: EMS117977-supplement-Supplementary_Data2.xlsx-6235_preselected_GeneSets-Unnamed_1308
Caption: run the final BubbleMap analysis, we used a total of 24 selected gene sets (**Supplementary Data 2**)

Genes (7): CCDC78 EDNRA HARS1 KIAA0825 LDLRAD4 PIGR PLXNC1
Column: EMS117977-supplement-Supplementary_Data2.xlsx-6235_preselected_GeneSets-Unnamed_1309
Caption: run the final BubbleMap analysis, we used a total of 24 selected gene sets (**Supplementary Data 2**)

Genes (7): ADH1A DIAPH1 GPR37L1 HFE MRPS31 RSRC1 TSSK1B
Column: EMS117977-supplement-Supplementary_Data2.xlsx-6235_preselected_GeneSets-Unnamed_1310
Caption: run the final BubbleMap analysis, we used a total of 24 selected gene sets (**Supplementary Data 2**)

Genes (7): EPHA4 LOX MSTN PDE7A PPP3CB SAA4 SSH2
Column: EMS117977-supplement-Supplementary_Data2.xlsx-6235_preselected_GeneSets-Unnamed_1311
Caption: run the final BubbleMap analysis, we used a total of 24 selected gene sets (**Supplementary Data 2**)

Genes (6): DND1 HIVEP3 IL7R NAGS PSMB5 TMEM132E
Column: EMS117977-supplement-Supplementary_Data2.xlsx-6235_preselected_GeneSets-Unnamed_1312
Caption: run the final BubbleMap analysis, we used a total of 24 selected gene sets (**Supplementary Data 2**)

Genes (6): CACNA1G CCDC88A CD79B FCHSD1 GOT1L1 VASH1
Column: EMS117977-supplement-Supplementary_Data2.xlsx-6235_preselected_GeneSets-Unnamed_1313
Caption: run the final BubbleMap analysis, we used a total of 24 selected gene sets (**Supplementary Data 2**)

Genes (7): CACNA1H HSD17B8 IDO1 ITGB4 NLRP2B PCDH12 PRKCE
Column: EMS117977-supplement-Supplementary_Data2.xlsx-6235_preselected_GeneSets-Unnamed_1314
Caption: run the final BubbleMap analysis, we used a total of 24 selected gene sets (**Supplementary Data 2**)

Genes (6): ANKRD54 GLYATL2 MYH13 SH3TC2 SNX1 TMF1
Column: EMS117977-supplement-Supplementary_Data2.xlsx-6235_preselected_GeneSets-Unnamed_1315
Caption: run the final BubbleMap analysis, we used a total of 24 selected gene sets (**Supplementary Data 2**)

Genes (7): BAP1 BMP7 CSF1R CSMD3 DCPS PRKAR1A PSMA5
Column: EMS117977-supplement-Supplementary_Data2.xlsx-6235_preselected_GeneSets-Unnamed_1316
Caption: run the final BubbleMap analysis, we used a total of 24 selected gene sets (**Supplementary Data 2**)

Genes (7): CALM3 FES IL36R PFDN4 SLC36A3 ST8SIA2 TMCO6
Column: EMS117977-supplement-Supplementary_Data2.xlsx-6235_preselected_GeneSets-Unnamed_1317
Caption: run the final BubbleMap analysis, we used a total of 24 selected gene sets (**Supplementary Data 2**)

Genes (7): BMF CRYM GEMIN5 RRAGD UBA52 VGF ZBTB46
Column: EMS117977-supplement-Supplementary_Data2.xlsx-6235_preselected_GeneSets-Unnamed_1318
Caption: run the final BubbleMap analysis, we used a total of 24 selected gene sets (**Supplementary Data 2**)

Genes (7): DRD2 EBF1 MCUR1 OGG1 RAB3GAP1 ST8SIA1 TRIM8
Column: EMS117977-supplement-Supplementary_Data2.xlsx-6235_preselected_GeneSets-Unnamed_1319
Caption: run the final BubbleMap analysis, we used a total of 24 selected gene sets (**Supplementary Data 2**)

Genes (7): C1QTNF2 H3C3 HK3 HMOX1 RSRC2 VAMP8 VWA3A
Column: EMS117977-supplement-Supplementary_Data2.xlsx-6235_preselected_GeneSets-Unnamed_1320
Caption: run the final BubbleMap analysis, we used a total of 24 selected gene sets (**Supplementary Data 2**)

Genes (7): COLEC12 ERN1 GABRB2 MTCH2 PPARD RASL10B TRIM7
Column: EMS117977-supplement-Supplementary_Data2.xlsx-6235_preselected_GeneSets-Unnamed_1321
Caption: run the final BubbleMap analysis, we used a total of 24 selected gene sets (**Supplementary Data 2**)

Genes (6): BCHE LOXL4 SLC25A5 SPATA33 TNFRSF18 WAC
Column: EMS117977-supplement-Supplementary_Data2.xlsx-6235_preselected_GeneSets-Unnamed_1322
Caption: run the final BubbleMap analysis, we used a total of 24 selected gene sets (**Supplementary Data 2**)

Genes (6): ATG13 LOXL1 MBD5 RHOBTB1 UBE2K USP19
Column: EMS117977-supplement-Supplementary_Data2.xlsx-6235_preselected_GeneSets-Unnamed_1323
Caption: run the final BubbleMap analysis, we used a total of 24 selected gene sets (**Supplementary Data 2**)

Genes (7): CASQ1 DLG2 GINM1 IFNAR1 LCP2 LILRB1 NMU
Column: EMS117977-supplement-Supplementary_Data2.xlsx-6235_preselected_GeneSets-Unnamed_1324
Caption: run the final BubbleMap analysis, we used a total of 24 selected gene sets (**Supplementary Data 2**)

Genes (7): CREBBP HADHA KCNMB1 LGALS1 PSPN SGK2 STK38L
Column: EMS117977-supplement-Supplementary_Data2.xlsx-6235_preselected_GeneSets-Unnamed_1325
Caption: run the final BubbleMap analysis, we used a total of 24 selected gene sets (**Supplementary Data 2**)

Genes (7): CLK4 DIXDC1 MRPL53 NOVA1 PDGFA TUBB2B ZP3
Column: EMS117977-supplement-Supplementary_Data2.xlsx-6235_preselected_GeneSets-Unnamed_1326
Caption: run the final BubbleMap analysis, we used a total of 24 selected gene sets (**Supplementary Data 2**)

Genes (6): CYLD GDF6 IRF4 NTHL1 PWWP2B TEX35
Column: EMS117977-supplement-Supplementary_Data2.xlsx-6235_preselected_GeneSets-Unnamed_1327
Caption: run the final BubbleMap analysis, we used a total of 24 selected gene sets (**Supplementary Data 2**)

Genes (7): ARG1 EPYC FAM50B GAB1 MBNL2 PLCB1 RSPH14
Column: EMS117977-supplement-Supplementary_Data2.xlsx-6235_preselected_GeneSets-Unnamed_1328
Caption: run the final BubbleMap analysis, we used a total of 24 selected gene sets (**Supplementary Data 2**)

Genes (5): C1orf116 ERAL1 FANCL ITGA1 SIGLEC15
Column: EMS117977-supplement-Supplementary_Data2.xlsx-6235_preselected_GeneSets-Unnamed_1329
Caption: run the final BubbleMap analysis, we used a total of 24 selected gene sets (**Supplementary Data 2**)

Genes (7): ATP6V1C2 CD83 CROT IL10 KMT5A MBNL1 TEX264
Column: EMS117977-supplement-Supplementary_Data2.xlsx-6235_preselected_GeneSets-Unnamed_1330
Caption: run the final BubbleMap analysis, we used a total of 24 selected gene sets (**Supplementary Data 2**)

Genes (7): BCL2L1 HILPDA LRRC43 NFKBIA SLC17A4 TSPAN9 ZFYVE26
Column: EMS117977-supplement-Supplementary_Data2.xlsx-6235_preselected_GeneSets-Unnamed_1331
Caption: run the final BubbleMap analysis, we used a total of 24 selected gene sets (**Supplementary Data 2**)

Genes (6): DCPH1 HOXA9 PRR29 PTRH2 VPS45 XIAP
Column: EMS117977-supplement-Supplementary_Data2.xlsx-6235_preselected_GeneSets-Unnamed_1332
Caption: run the final BubbleMap analysis, we used a total of 24 selected gene sets (**Supplementary Data 2**)

Genes (7): B3GNT7 CHFR CUEDC2 DEPP1 OR2J3 PSMA8 TIPE1
Column: EMS117977-supplement-Supplementary_Data2.xlsx-6235_preselected_GeneSets-Unnamed_1333
Caption: run the final BubbleMap analysis, we used a total of 24 selected gene sets (**Supplementary Data 2**)

Genes (6): APCS DCPH1 GAP43 PLIN5 PPP1R12B SALL3
Column: EMS117977-supplement-Supplementary_Data2.xlsx-6235_preselected_GeneSets-Unnamed_1334
Caption: run the final BubbleMap analysis, we used a total of 24 selected gene sets (**Supplementary Data 2**)

Genes (6): ACO2 ACVR1 GSN IKBKB PSORS1C1 RCAN2
Column: EMS117977-supplement-Supplementary_Data2.xlsx-6235_preselected_GeneSets-Unnamed_1335
Caption: run the final BubbleMap analysis, we used a total of 24 selected gene sets (**Supplementary Data 2**)

Genes (7): COX7A1 EIF4E IRX4 LTB RALB SKAP2 TIMM10
Column: EMS117977-supplement-Supplementary_Data2.xlsx-6235_preselected_GeneSets-Unnamed_1336
Caption: run the final BubbleMap analysis, we used a total of 24 selected gene sets (**Supplementary Data 2**)

Genes (7): ANKRD54 DPF2 DTX1 GCAT LST1 PAFAH1B1 SALL1
Column: EMS117977-supplement-Supplementary_Data2.xlsx-6235_preselected_GeneSets-Unnamed_1337
Caption: run the final BubbleMap analysis, we used a total of 24 selected gene sets (**Supplementary Data 2**)

Genes (7): ABLIM1 ATL3 GATA1 GDPD3 HDDC2 LY6G6F MAS1
Column: EMS117977-supplement-Supplementary_Data2.xlsx-6235_preselected_GeneSets-Unnamed_1338
Caption: run the final BubbleMap analysis, we used a total of 24 selected gene sets (**Supplementary Data 2**)

Genes (7): CABP1 DYNLT1 EEF1E1 LY6G6D NUDT8 PSMB11 RAP1B
Column: EMS117977-supplement-Supplementary_Data2.xlsx-6235_preselected_GeneSets-Unnamed_1339
Caption: run the final BubbleMap analysis, we used a total of 24 selected gene sets (**Supplementary Data 2**)

Genes (7): AFG2A ANXA6 CREB3 MALL MPIG6B PDIA2 PHEX
Column: EMS117977-supplement-Supplementary_Data2.xlsx-6235_preselected_GeneSets-Unnamed_1340
Caption: run the final BubbleMap analysis, we used a total of 24 selected gene sets (**Supplementary Data 2**)

Genes (7): ALDH1A1 AP1S1 CXCL5 IK NFKBID SAPCD1 TXNRD2
Column: EMS117977-supplement-Supplementary_Data2.xlsx-6235_preselected_GeneSets-Unnamed_1341
Caption: run the final BubbleMap analysis, we used a total of 24 selected gene sets (**Supplementary Data 2**)

Genes (7): ARMC5 ELK3 LMO2 PHF8 S100A14 SYNGAP1 TRIM6
Column: EMS117977-supplement-Supplementary_Data2.xlsx-6235_preselected_GeneSets-Unnamed_1342
Caption: run the final BubbleMap analysis, we used a total of 24 selected gene sets (**Supplementary Data 2**)

Genes (6): FCRL2 FCRLB HSD3B2 IGF1R PHF6 TRAF4
Column: EMS117977-supplement-Supplementary_Data2.xlsx-6235_preselected_GeneSets-Unnamed_1343
Caption: run the final BubbleMap analysis, we used a total of 24 selected gene sets (**Supplementary Data 2**)

Genes (7): ANXA8 ARG2 C1QTNF3 C6orf62 FANCE RB1 SEL1L3
Column: EMS117977-supplement-Supplementary_Data2.xlsx-6235_preselected_GeneSets-Unnamed_1344
Caption: run the final BubbleMap analysis, we used a total of 24 selected gene sets (**Supplementary Data 2**)

Genes (7): ACP5 LILRA1 MAP2K2 MIPEP PNPLA1 SLC5A3 ZNF668
Column: EMS117977-supplement-Supplementary_Data2.xlsx-6235_preselected_GeneSets-Unnamed_1345
Caption: run the final BubbleMap analysis, we used a total of 24 selected gene sets (**Supplementary Data 2**)

Genes (7): C1QTNF1 CLTA COCH FLOT1 LRRC71 NDUFA10 PI16
Column: EMS117977-supplement-Supplementary_Data2.xlsx-6235_preselected_GeneSets-Unnamed_1346
Caption: run the final BubbleMap analysis, we used a total of 24 selected gene sets (**Supplementary Data 2**)

Genes (7): FZD4 HCLS1 IRAG1 MDFI MYCBP SPATA7 TRAT1
Column: EMS117977-supplement-Supplementary_Data2.xlsx-6235_preselected_GeneSets-Unnamed_1347
Caption: run the final BubbleMap analysis, we used a total of 24 selected gene sets (**Supplementary Data 2**)

Genes (6): C4BPB C5AR1 DLG1 FEZF2 LDHD PRKAG2
Column: EMS117977-supplement-Supplementary_Data2.xlsx-6235_preselected_GeneSets-Unnamed_1348
Caption: run the final BubbleMap analysis, we used a total of 24 selected gene sets (**Supplementary Data 2**)

Genes (7): CHAF1B CREBZF MEP1A NEDD4L RAF1 RTEL1 TRMT61B
Column: EMS117977-supplement-Supplementary_Data2.xlsx-6235_preselected_GeneSets-Unnamed_1349
Caption: run the final BubbleMap analysis, we used a total of 24 selected gene sets (**Supplementary Data 2**)

Genes (7): C6orf141 CYP19A1 GOLGA2 HMGN5 HSPA5 MRPL18 TREML4
Column: EMS117977-supplement-Supplementary_Data2.xlsx-6235_preselected_GeneSets-Unnamed_1350
Caption: run the final BubbleMap analysis, we used a total of 24 selected gene sets (**Supplementary Data 2**)

Genes (7): ACACB PLA2G7 PLPP6 RPL10 SLC11A1 TFAP2D TMEM184A
Column: EMS117977-supplement-Supplementary_Data2.xlsx-6235_preselected_GeneSets-Unnamed_1351
Caption: run the final BubbleMap analysis, we used a total of 24 selected gene sets (**Supplementary Data 2**)

Genes (7): BRD4 CCR7 CHD4 PAQR8 PPP1CC S100P UBA3
Column: EMS117977-supplement-Supplementary_Data2.xlsx-6235_preselected_GeneSets-Unnamed_1352
Caption: run the final BubbleMap analysis, we used a total of 24 selected gene sets (**Supplementary Data 2**)

Genes (7): AUH C16orf89 RIMS1 SYK THBS4 TRMT9B WBP1L
Column: EMS117977-supplement-Supplementary_Data2.xlsx-6235_preselected_GeneSets-Unnamed_1353
Caption: run the final BubbleMap analysis, we used a total of 24 selected gene sets (**Supplementary Data 2**)

Genes (7): KHDC3L NDUFS6 NES PLLP POU4F2 TJP2 VTN
Column: EMS117977-supplement-Supplementary_Data2.xlsx-6235_preselected_GeneSets-Unnamed_1354
Caption: run the final BubbleMap analysis, we used a total of 24 selected gene sets (**Supplementary Data 2**)

Genes (7): ADO CFAP206 LIAT1 MAP4K1 MIX23 POU4F1 SNTG1
Column: EMS117977-supplement-Supplementary_Data2.xlsx-6235_preselected_GeneSets-Unnamed_1355
Caption: run the final BubbleMap analysis, we used a total of 24 selected gene sets (**Supplementary Data 2**)

Genes (7): CD6 CDC25B CYSRT1 GRIK2 LETM1 RIPK1 UTP4
Column: EMS117977-supplement-Supplementary_Data2.xlsx-6235_preselected_GeneSets-Unnamed_1356
Caption: run the final BubbleMap analysis, we used a total of 24 selected gene sets (**Supplementary Data 2**)

Genes (7): MRTFA PPP1R9B PRDM1 SERPINE1 SLC25A6 SPATS1 STARD3
Column: EMS117977-supplement-Supplementary_Data2.xlsx-6235_preselected_GeneSets-Unnamed_1357
Caption: run the final BubbleMap analysis, we used a total of 24 selected gene sets (**Supplementary Data 2**)

Genes (7): ACSL6 CATSPERD DLL1 PHC2 RFX6 SCFD1 SERPINE2
Column: EMS117977-supplement-Supplementary_Data2.xlsx-6235_preselected_GeneSets-Unnamed_1358
Caption: run the final BubbleMap analysis, we used a total of 24 selected gene sets (**Supplementary Data 2**)

Genes (7): ALDH2 ANXA5 IFNA13 LAMA2 PNOC TMEM50B UBE2A
Column: EMS117977-supplement-Supplementary_Data2.xlsx-6235_preselected_GeneSets-Unnamed_1359
Caption: run the final BubbleMap analysis, we used a total of 24 selected gene sets (**Supplementary Data 2**)

Genes (7): DMRT2 IFNK NEB PAK1 R3HDM1 TAAR6 UQCRQ
Column: EMS117977-supplement-Supplementary_Data2.xlsx-6235_preselected_GeneSets-Unnamed_1360
Caption: run the final BubbleMap analysis, we used a total of 24 selected gene sets (**Supplementary Data 2**)

Genes (7): FOXF1 HIVEP1 PDPN PRR14L SPIRE2 TCF21 TRIM32
Column: EMS117977-supplement-Supplementary_Data2.xlsx-6235_preselected_GeneSets-Unnamed_1361
Caption: run the final BubbleMap analysis, we used a total of 24 selected gene sets (**Supplementary Data 2**)

Genes (7): CCDC102A CD79A DTYMK OPA1 PDE7B PRKCI WDR17
Column: EMS117977-supplement-Supplementary_Data2.xlsx-6235_preselected_GeneSets-Unnamed_1362
Caption: run the final BubbleMap analysis, we used a total of 24 selected gene sets (**Supplementary Data 2**)

Genes (7): ALKBH1 LEF1 NCKAP1L PHACTR2 SPEG SUSD6 TMEM33
Column: EMS117977-supplement-Supplementary_Data2.xlsx-6235_preselected_GeneSets-Unnamed_1363
Caption: run the final BubbleMap analysis, we used a total of 24 selected gene sets (**Supplementary Data 2**)

Genes (7): CREB3L1 KLRD1 NFX1 NIPBL PLN PRKCG SAMD5
Column: EMS117977-supplement-Supplementary_Data2.xlsx-6235_preselected_GeneSets-Unnamed_1364
Caption: run the final BubbleMap analysis, we used a total of 24 selected gene sets (**Supplementary Data 2**)

Genes (7): CFAP210 FIBP NFATC2 NUP160 PEX5L TMEM125 ULBP2
Column: EMS117977-supplement-Supplementary_Data2.xlsx-6235_preselected_GeneSets-Unnamed_1365
Caption: run the final BubbleMap analysis, we used a total of 24 selected gene sets (**Supplementary Data 2**)

Genes (6): AQP3 OPRM1 SARS2 SEZ6L TREM2 WFDC1
Column: EMS117977-supplement-Supplementary_Data2.xlsx-6235_preselected_GeneSets-Unnamed_1366
Caption: run the final BubbleMap analysis, we used a total of 24 selected gene sets (**Supplementary Data 2**)

Genes (7): AIM2 CLIC1 H3C4 MAK STAR TIAM2 UBE2C
Column: EMS117977-supplement-Supplementary_Data2.xlsx-6235_preselected_GeneSets-Unnamed_1367
Caption: run the final BubbleMap analysis, we used a total of 24 selected gene sets (**Supplementary Data 2**)

Genes (7): CSF1 FNDC1 GCAT MRPS26 NTM PITPNA TEK
Column: EMS117977-supplement-Supplementary_Data2.xlsx-6235_preselected_GeneSets-Unnamed_1368
Caption: run the final BubbleMap analysis, we used a total of 24 selected gene sets (**Supplementary Data 2**)

Genes (6): CACTIN CHST1 IL1A MAP3K4 SYNE4 SYT6
Column: EMS117977-supplement-Supplementary_Data2.xlsx-6235_preselected_GeneSets-Unnamed_1369
Caption: run the final BubbleMap analysis, we used a total of 24 selected gene sets (**Supplementary Data 2**)

Genes (5): DNAH5 LIPF NUCB1 PLAUR PRDM1
Column: EMS117977-supplement-Supplementary_Data2.xlsx-6235_preselected_GeneSets-Unnamed_1370
Caption: run the final BubbleMap analysis, we used a total of 24 selected gene sets (**Supplementary Data 2**)

Genes (6): ARMC2 ATM HOOK1 HSD17B4 NOS3 PRKD2
Column: EMS117977-supplement-Supplementary_Data2.xlsx-6235_preselected_GeneSets-Unnamed_1371
Caption: run the final BubbleMap analysis, we used a total of 24 selected gene sets (**Supplementary Data 2**)

Genes (6): ADAM17 ANKRD45 CA7 COX8A DIPK2A H2AZ1
Column: EMS117977-supplement-Supplementary_Data2.xlsx-6235_preselected_GeneSets-Unnamed_1372
Caption: run the final BubbleMap analysis, we used a total of 24 selected gene sets (**Supplementary Data 2**)

Genes (7): CRYAB DHRS4 EYA4 RARA SERPINB9 TLR10 TMEFF2
Column: EMS117977-supplement-Supplementary_Data2.xlsx-6235_preselected_GeneSets-Unnamed_1373
Caption: run the final BubbleMap analysis, we used a total of 24 selected gene sets (**Supplementary Data 2**)

Genes (7): BCL7A CPQ EYA1 FABP4 SGK1 TNFSF18 TUBB2A
Column: EMS117977-supplement-Supplementary_Data2.xlsx-6235_preselected_GeneSets-Unnamed_1374
Caption: run the final BubbleMap analysis, we used a total of 24 selected gene sets (**Supplementary Data 2**)

Genes (7): DPYSL2 FAM217A IL17RB PITX3 PRR15 TNIP3 TPPP3
Column: EMS117977-supplement-Supplementary_Data2.xlsx-6235_preselected_GeneSets-Unnamed_1375
Caption: run the final BubbleMap analysis, we used a total of 24 selected gene sets (**Supplementary Data 2**)

Genes (6): F2RL1 KANSL1 KRT7 POLL PPM1E SERPINB9
Column: EMS117977-supplement-Supplementary_Data2.xlsx-6235_preselected_GeneSets-Unnamed_1376
Caption: run the final BubbleMap analysis, we used a total of 24 selected gene sets (**Supplementary Data 2**)

Genes (7): CCR2 DUS2 FAM178B MAK MED1 NUCB2 ZBTB14
Column: EMS117977-supplement-Supplementary_Data2.xlsx-6235_preselected_GeneSets-Unnamed_1377
Caption: run the final BubbleMap analysis, we used a total of 24 selected gene sets (**Supplementary Data 2**)

Genes (7): CHST8 CLU GFOD1 IGL NR1H4 OLFML1 UPK1B
Column: EMS117977-supplement-Supplementary_Data2.xlsx-6235_preselected_GeneSets-Unnamed_1378
Caption: run the final BubbleMap analysis, we used a total of 24 selected gene sets (**Supplementary Data 2**)

Genes (7): CDC42 COMMD3 LEKR1 LTF NAV3 RIPOR2 SPNS1
Column: EMS117977-supplement-Supplementary_Data2.xlsx-6235_preselected_GeneSets-Unnamed_1379
Caption: run the final BubbleMap analysis, we used a total of 24 selected gene sets (**Supplementary Data 2**)

Genes (7): IFNGR2 PACRG PPP3R1 RNF39 TBR1 TKFC TOM1
Column: EMS117977-supplement-Supplementary_Data2.xlsx-6235_preselected_GeneSets-Unnamed_1380
Caption: run the final BubbleMap analysis, we used a total of 24 selected gene sets (**Supplementary Data 2**)

Genes (7): C6orf47 DPCD FGR HOXA5 PRNP PSMD7 SHLD1
Column: EMS117977-supplement-Supplementary_Data2.xlsx-6235_preselected_GeneSets-Unnamed_1381
Caption: run the final BubbleMap analysis, we used a total of 24 selected gene sets (**Supplementary Data 2**)

Genes (7): AP5M1 KRAS MEF2C RPS6KB1 SIK3 SOD1 ZBTB12
Column: EMS117977-supplement-Supplementary_Data2.xlsx-6235_preselected_GeneSets-Unnamed_1382
Caption: run the final BubbleMap analysis, we used a total of 24 selected gene sets (**Supplementary Data 2**)

Genes (7): ECRG4 INTS13 NAV1 PRRT1 PTPRE SIRT1 TIRAP
Column: EMS117977-supplement-Supplementary_Data2.xlsx-6235_preselected_GeneSets-Unnamed_1383
Caption: run the final BubbleMap analysis, we used a total of 24 selected gene sets (**Supplementary Data 2**)

Genes (7): AGER BECN1 CEACAM7 H4C16 PER1 SHCBP1 TMEM79
Column: EMS117977-supplement-Supplementary_Data2.xlsx-6235_preselected_GeneSets-Unnamed_1384
Caption: run the final BubbleMap analysis, we used a total of 24 selected gene sets (**Supplementary Data 2**)

Genes (7): ASB2 FAM3D GHSR HSP90AB1 IP6K3 KCNMB3 ST3GAL1
Column: EMS117977-supplement-Supplementary_Data2.xlsx-6235_preselected_GeneSets-Unnamed_1385
Caption: run the final BubbleMap analysis, we used a total of 24 selected gene sets (**Supplementary Data 2**)

Genes (7): BCAN ELL LDB1 SERGEF TCP11 TIMM8B USP18
Column: EMS117977-supplement-Supplementary_Data2.xlsx-6235_preselected_GeneSets-Unnamed_1386
Caption: run the final BubbleMap analysis, we used a total of 24 selected gene sets (**Supplementary Data 2**)

Genes (7): ELN MTHFD2L PTPN22 RASAL2 SLC26A8 SOX11 ST3GAL2
Column: EMS117977-supplement-Supplementary_Data2.xlsx-6235_preselected_GeneSets-Unnamed_1387
Caption: run the final BubbleMap analysis, we used a total of 24 selected gene sets (**Supplementary Data 2**)

Genes (7): ARHGAP45 CCDC167 CNPY3 GPRC5D HLA-E ISCU PITPNM3
Column: EMS117977-supplement-Supplementary_Data2.xlsx-6235_preselected_GeneSets-Unnamed_1388
Caption: run the final BubbleMap analysis, we used a total of 24 selected gene sets (**Supplementary Data 2**)

Genes (7): BTBD9 CFAP92 ELMO1 GPRC5B KCNMB1 LACTB TNIP1
Column: EMS117977-supplement-Supplementary_Data2.xlsx-6235_preselected_GeneSets-Unnamed_1389
Caption: run the final BubbleMap analysis, we used a total of 24 selected gene sets (**Supplementary Data 2**)

Genes (7): DPP7 MACROD1 MOCS1 POLR3C PUM3 TPI1 ZCCHC17
Column: EMS117977-supplement-Supplementary_Data2.xlsx-6235_preselected_GeneSets-Unnamed_1390
Caption: run the final BubbleMap analysis, we used a total of 24 selected gene sets (**Supplementary Data 2**)

Genes (7): ACAN H3C6 LAMB2 LRFN2 SENP2 SLC25A14 TK2
Column: EMS117977-supplement-Supplementary_Data2.xlsx-6235_preselected_GeneSets-Unnamed_1391
Caption: run the final BubbleMap analysis, we used a total of 24 selected gene sets (**Supplementary Data 2**)

Genes (6): ABLIM1 ADGRB3 IL26 OXCT1 PPOX PSMD10
Column: EMS117977-supplement-Supplementary_Data2.xlsx-6235_preselected_GeneSets-Unnamed_1392
Caption: run the final BubbleMap analysis, we used a total of 24 selected gene sets (**Supplementary Data 2**)

Genes (7): AP1M2 DRC5 EIF2AK2 HS3ST6 NKX2-2 PALM2AKAP2 TRIM31
Column: EMS117977-supplement-Supplementary_Data2.xlsx-6235_preselected_GeneSets-Unnamed_1393
Caption: run the final BubbleMap analysis, we used a total of 24 selected gene sets (**Supplementary Data 2**)

Genes (7): CLIC5 NOXA1 RSPO2 SLC25A39 SRC TGM4 VPS26B
Column: EMS117977-supplement-Supplementary_Data2.xlsx-6235_preselected_GeneSets-Unnamed_1394
Caption: run the final BubbleMap analysis, we used a total of 24 selected gene sets (**Supplementary Data 2**)

Genes (7): BRAF CFH EARS2 PIK3R3 RCAN2 RNF175 SMYD1
Column: EMS117977-supplement-Supplementary_Data2.xlsx-6235_preselected_GeneSets-Unnamed_1395
Caption: run the final BubbleMap analysis, we used a total of 24 selected gene sets (**Supplementary Data 2**)

Genes (7): CSTF2 CXCL14 EN1 GPX1 HSD3B1 PIK3R1 TNFRSF21
Column: EMS117977-supplement-Supplementary_Data2.xlsx-6235_preselected_GeneSets-Unnamed_1396
Caption: run the final BubbleMap analysis, we used a total of 24 selected gene sets (**Supplementary Data 2**)

Genes (7): ACRBP GCK MYOZ1 NUP153 PEX13 PGK2 SCG2
Column: EMS117977-supplement-Supplementary_Data2.xlsx-6235_preselected_GeneSets-Unnamed_1397
Caption: run the final BubbleMap analysis, we used a total of 24 selected gene sets (**Supplementary Data 2**)

Genes (7): CBX7 CCDC71L DEFB110 FBXW11 KLK7 MYG1 MYOZ2
Column: EMS117977-supplement-Supplementary_Data2.xlsx-6235_preselected_GeneSets-Unnamed_1398
Caption: run the final BubbleMap analysis, we used a total of 24 selected gene sets (**Supplementary Data 2**)

Genes (7): AGR2 CD40LG CHCHD5 FGF14 GSTA2 MCAM TMEM229B
Column: EMS117977-supplement-Supplementary_Data2.xlsx-6235_preselected_GeneSets-Unnamed_1399
Caption: run the final BubbleMap analysis, we used a total of 24 selected gene sets (**Supplementary Data 2**)

Genes (7): DCDC1 GSTA3 LRP5 MAP1B MYOZ3 TCF3 TFIP11
Column: EMS117977-supplement-Supplementary_Data2.xlsx-6235_preselected_GeneSets-Unnamed_1400
Caption: run the final BubbleMap analysis, we used a total of 24 selected gene sets (**Supplementary Data 2**)

Genes (6): BMP5 CISD3 LCN2 NOTCH1 SIRT6 TSPAN8
Column: EMS117977-supplement-Supplementary_Data2.xlsx-6235_preselected_GeneSets-Unnamed_1401
Caption: run the final BubbleMap analysis, we used a total of 24 selected gene sets (**Supplementary Data 2**)

Paper: PMC7610367 (part 41 of 42)
